Paper: PMC9585207
Gene lists read by software from the paper's tables and supplementary files (Rummagene). Names were converted to human gene symbols, whatever the organism studied; row order is not kept.

Column: fphar-13-974715.nxml--Formulations_code
Caption: The findings of in vitro drug release data are given in **Table 6**  The release rate and coefficient of correlation of tramadol osmotic formulations calculated by Model Dependent Kineticsr2(hr −1 )F1F2F3F4F5F6F7F8F9F11F12F13F14F15F16
Genes (9): F9 ATP5PF F12 F2 F7 F5 F3 F8 F11
